Source: Rummagene, which extracts columns of genes from supplementary tables. Genes are given as human symbols even where the study used another organism, and not in the table's order.

Genes (8): LRRC25, RPL13A, NINJ1, CD14, ASAP2, FBP1, ITGAM, CAMP
Column: main.nxml-Table_1-Gene_name

Paper: PMC11260846
